Paper: PMC8888979
Gene lists read by software from the paper's tables and supplementary files (Rummagene). Names were converted to human gene symbols, whatever the organism studied; row order is not kept.

Column: Table1.DOCX-0-Gene; Table2.DOCX-0-gene
Caption: Click here for additional data file
Genes (10): NSUN7, NSUN3, NOP2, TET3, NSUN5, YBX1, NSUN6, NSUN2, TET2, NSUN4

Column: Table3.DOCX-0-id
Caption: Click here for additional data file
Genes (9): NOP2, NSUN7, NSUN5, TET3, NSUN4, YBX1, NSUN6, NSUN3, NSUN2
